Paper: PMC9845989 (part 2 of 3)
Source: Rummagene, which extracts columns of genes from supplementary tables. Genes are given as human symbols even where the study used another organism, and not in the table's order.

Column: can-22-0423_supplementary_table_s1_suppst1.xlsx-Sheet1-Unnamed_4; can-22-0423_supplementary_table_s5_suppst5.xlsx-Sheet1-Unnamed_4
Caption: Supplementary Table S1  Click here for additional data file
Genes (12): PDE1B, PDE2A, PDE3B, PDE8A, PDE3A, PDE7A, PDE1A, PDE4C, PDE4A, PDE4B, PDE8B, PDE4D

Column: can-22-0423_supplementary_table_s1_suppst1.xlsx-Sheet1-Unnamed_5; can-22-0423_supplementary_table_s5_suppst5.xlsx-Sheet1-Unnamed_5
Caption: Supplementary Table S1  Click here for additional data file
Genes (160): DUSP2, ADORA1, SEMA3C, SLC29A4, TRIM22, WDR86, PPARGC1A, TIPE3, IFIT3, CADM2, USH2A, SAMD11, COL8A2, TLL1, FAM13C, TENM2, TMEM220, GLP2R, MSS51, FOS, TMEM61, ETNK2, FOXQ1, C1QL1, RHOBTB3, PARP9, TMT1A, RAMP1, SLC45A1, CD302, IFI6, MMP7, RERG, STOM, DLX4, IVL, PON3, TSHZ2, MRAP2, TPRG1, COL8A1, ARAP3, SULT1E1, WNT11, ADAMTS3, XKRX, TGFBI, CYP4B1, SYT12, CFI, SIM1, CCN5, TERT, CIITA, PALM3, ANKS1B, SLC16A12, EFEMP1, ANK1, MAOB, PDE7B, STAC2, MX1, PTGFR, ZBTB16, NPY4R, IL22RA2, PTGS1, BGN, GAL3ST1, EVPLL, CLEC7A, CRISPLD2, MGP, OAS3, FXYD6, GPRIN3, GUCY1A2, REC8, ZNF488, APLN, IQGAP2, ABCD2, SUSD2, SLC16A11, IRF9, SLC1A3, SOCS3, SERPINA3, RUNX2, BEST2, IFI44L, CFD, MME, CCL5, GPX7, OAS1, DDX60, GPNMB, LOX, NXNL2, CALHM3, CFAP57, CMPK2, ADAMTS15, TSPOAP1, KCNJ2, EDN2, HLX, MAP2, SP110, MAPK10, FIBIN, SULF1, XAF1, OPRK1, CD180, AS3MT, SMAD6, FBLN1, RHEX, FBN2, ANGPT1, GLI1, SAMD9, LAMP3, ATP2B2, PGC, RSAD2, ELOVL3, ZC3H12D, IFI27, LRRC75B, CLDN11, IFIT1, SDIM1, KIF7, SPTLC3, KCNK2, LSP1, SPOCK2, OAS2, MDK, NGFR, IFITM1, CCNI2, SOX7, IRF7, CASP14, WNT6, F2R, CXCR4, LRRIQ1, IFIT2, TRIM17, IFI44, GALNT16, SKIDA1, UGT1A6, KLK14

Column: can-22-0423_supplementary_table_s8_suppst8.xlsx-FCIBC02_clusters-Supplementary_Table_S8_List_of_genes_differentially_expressed_among_clusters_in_scRNA-seq_data
Caption: Supplementary Table S8  Click here for additional data file
Genes (118): CDKN2D, CDC42EP1, IFITM3, PCNA, RPA3, NDC80, AURKA, ZDHHC12, TUBB4B, ARL6IP1, STMN1, HELLS, PLK1, RANBP1, ATAD2, ZWINT, CDKN3, CDC20, DNMT1, DLGAP5, HMG20B, MKI67, CCNB2, ASPM, JPT1, BRCA2, UBE2C, ANLN, KIF20B, CALM2, RNASEH2A, CKS1B, BIRC5, CDCA3, RAD23A, ASF1B, RRM2, PRC1, CCNB1, EIF5, TYMS, CARHSP1, CCDC34, KPNA2, DEK, MYBL2, GPSM2, CENPM, NUCKS1, MT2A, CENPE, DTYMK, PKMYT1, LSM4, DBF4, DDX39A, H4C3, CEBPD, SMC4, CDCA5, UBE2T, CENPF, CCN2, HMGB2, LGALS1, PCLAF, RPL39L, MAD2L1, H2AZ1, CLSPN, NUF2, VKORC1, SGO1, TOP2A, PTTG1, KIF5B, KIF23, KRT16, CDCA4, CENPA, TPX2, PHF19, HMMR, TMEM106C, CRABP2, BCL2L12, H1-0, DUT, RAD51AP1, CEP55, HES4, PSMC4, RHEB, CENPU, SPC25, RAD21, CDK1, HNRNPAB, TK1, SAP30, UBE2S, ANP32E, FEN1, E2F1, TRIR, CKS2, H1-1, H2AX, DNAJC9, DYNC2I2, CCNA2, AURKB, SIVA1, NUSAP1, PGP, H1-10, IMPA2, SMC2

Column: can-22-0423_supplementary_table_s8_suppst8.xlsx-FCIBC02_clusters-Unnamed_7
Caption: Supplementary Table S8  Click here for additional data file
Genes (82): CHAF1A, CDCA4, SLBP, CDC45, TUBG1, IMPA2, CKS1B, ASF1B, UBE2C, VIM, LDHA, UBE2T, H2AC20, GMNN, KLF2, STMN1, HSPA5, MCM10, H1-0, H2AZ1, H1-3, PKMYT1, CCNB1, SIVA1, PCNA, CENPU, SMC2, RPA3, DSCC1, GGCT, RARRES1, RAD51AP1, DHFR, CENPM, KHDRBS3, FEN1, SMC1A, CDKN3, DUT, USP1, H1-2, DNAJC9, POLD3, PCLAF, CLSPN, MCM5, GINS2, MKI67, EMP2, RNASEH2A, DEK, RRM2, CDK1, CDT1, DNMT1, ATAD2, HMGB2, NUSAP1, ZWINT, RMI2, MGP, CRABP2, RFC4, TK1, UNG, HELLS, PTMS, TYMS, DYNC2I2, E2F1, SMC4, UBE2S, H1-1, MCM4, RFC2, PTTG1, H1-4, H4C3, MCM7, CDCA5, BRCA2, CARHSP1

Column: can-22-0423_supplementary_table_s8_suppst8.xlsx-FCIBC02_clusters-Unnamed_14
Caption: Supplementary Table S8  Click here for additional data file
Genes (269): LMNA, PPA1, APLP2, EIF1, LTF, NT5DC2, TALDO1, PPDPF, SKP1, ILF2, WDR74, AIMP2, SNRPC, MGST3, LDHA, MT-CO2, CLDN4, SF3B1, POMP, TMED9, PSMB6, ANXA5, NQO1, COPE, PSMB1, ADRM1, MDH1, SF3B2, SRI, MYL12B, EPCAM, TIMM17A, HNRNPF, MZT2B, SLC3A2, CALM2, ALDOA, STMN1, PSMC1, JUN, ACTB, APEX1, CCT4, IER2, ANXA2, ENO1, FABP5, C1QBP, THRAP3, HSP90AA1, PPIE, PPIH, UBB, MYL12A, PSMD11, MRPL13, RPS29, ATP5MF, SFN, HNRNPU, TMEM160, GNL3, U2AF1, HNRNPM, MCM7, FDPS, CCT5, SIVA1, KRT19, PSMD3, PRDX2, RNF181, EIF4A3, TYMP, RAB8A, EBNA1BP2, PPP1R14B, NPM1, GSTM3, CCT2, EIF4EBP1, HES4, BUD23, PGK1, MYL6, UBC, HSPA5, ANP32A, PSMD2, HSP90B1, PHGDH, DAD1, RPS28, ATP5MC3, MORF4L2, CALR, PSMD13, PSMC4, BBLN, DNAJA1, EIF4A1, EIF3I, RPS12, SCP2, HSPA8, GUK1, METRN, ATP5F1C, TM4SF1, BRIX1, DCAF13, NAA20, CDC123, MT-ND4, PSMA4, CITED4, ARF4, TKT, NDUFS2, OBP2B, MRPL3, UBE2S, CCT8, NUDC, NIFK, MGST1, CCT6A, BUB3, ATP5F1A, RAB7A, ATP5F1B, IGSF23, ELF3, RSL1D1, PDIA6, XRCC6, TMCO1, HNRNPH3, PSMD8, SF3B4, ANXA7, EIF3D, PDIA3, SH3BGRL3, NENF, DDX5, PUF60, NDUFS5, TMBIM6, HLA-A, DPM1, RPLP1, HSPB1, PSMA1, SDHC, HBS1L, POLR2G, PSMC2, SRSF7, FTL, RBM8A, PSMB3, CFL1, GORASP2, LDHB, TUBB6, STIP1, CD59, MYBL2, FH, PSMD4, SNRPD3, VCP, H4C3, TAGLN2, TACSTD2, HSPD1, RPS27, CCT7, LAPTM4A, PDHA1, PPIB, FKBP4, PSMB5, PARK7, TRAP1, CYCS, HNRNPA3, ANXA1, HNRNPK, HNRNPA2B1, B2M, TUBA4A, DDX39A, NUCLEOLIN, EID1, IMPDH2, TMEM59, SSR2, PSMA5, RAN, HSPA9, MCTS1, SPCS2, ECH1, BSG, BCLAF1, HEBP2, PPIA, ID3, NDUFA9, AZGP1, HLA-C, MRPL22, ACTG1, SSB, HLA-B, RBM42, PRMT1, NME1, MRPL15, TMSB10, TPI1, EPRS1, HSPA2, HSP90AB1, TECR, EIF6, E2F1, PTGES3, CCT3, IFITM3, SERF2, ERH, RAB11A, TUBB, TUBB4B, LGALS3BP, CAP1, CD9, PPT1, RPL41, CD63, MMP7, PCMT1, PKM, PSMB2, PSMB7, NOSIP, SSBP1, SRSF3, MAGOH, EIF2S1, CTPS1, NDUFB6, PRDX1, MT-ATP6, GTPBP4, FARSA, TUBA1A, NAPRT, NIT2, PSMA3, RPL12, PMF1, BRI3, DKC1, PSMC3, TXN

Column: can-22-0423_supplementary_table_s8_suppst8.xlsx-FCIBC02_clusters-Unnamed_21
Caption: Supplementary Table S8  Click here for additional data file
Genes (188): RBM42, CCNB1, SFPQ, KIF5B, GAR1, CDC25B, KIF4A, TUBB4B, UBB, RARRES1, CCT6A, HMGB1, AURKB, HNRNPK, CDKN3, PLK1, GSPT1, CCT5, CENPE, THOC6, SGO2, HELLS, EPCAM, CCN2, ARL6IP1, PTTG1, H4C3, KIF23, VIM, WDR43, KLHL23, NUSAP1, JUNB, CEBPD, HSP90B1, H2AZ2, ATAD2, CKAP2, DNAJA1, JPT1, AIMP2, TPX2, CKS2, KPNA2, PCSK1N, CALM2, DLGAP5, DBF4, HNRNPA2B1, BIRC5, TOP2A, AKIRIN2, HMGB2, SET, CENPF, SRSF3, CKS1B, DDX39A, CENPA, ANP32E, HSPH1, RBM8A, CLIC1, LBR, HACL2, RTN4, CCNA2, CNIH4, UBE2C, SAPCD2, CDCA3, MSH6, CLSPN, KIF2C, CDK1, KIF20B, PRR11, NOP16, E2F1, MAD2L1, F12, HSPA5, MRPL13, ID4, SACK1D, PLP2, RAD21, PSMA4, OBP2B, H2BC12, TUBB6, CALR, MANF, G2E3, GPSM2, NEK2, SH3BGRL3, PNO1, TUBA1C, MARCKS, SAP30, NOP58, CDC20, MORF4L2, ECT2, TUBA1B, HMG20B, CBX1, HNRNPA3, HSPA8, PIMREG, EMC9, NMU, H2AZ1, SMC4, CKAP5, CALM3, FTH1, HNRNPR, RPL39L, STMN1, PHF19, HMGN2, NUCLEOLIN, UBE2S, KIF20A, LMNA, CENPW, PTGES3, RSL1D1, NUF2, DYNLL1, NUDT1, HMMR, NUP35, CDT1, NUCKS1, USP14, ANLN, H1-0, GTSE1, CYCS, PTMA, MKI67, DTYMK, TACC3, ACTG1, KIF22, DDX21, ISOC2, CARHSP1, BUB3, SRSF7, HDGF, BUB1, PSMD14, FSCN1, ILF2, AURKA, RPL7L1, PRC1, CCNB2, HMGB3, SPC25, CDCA8, DEPDC1, PPIH, GGH, HSPD1, ENO1, NDC80, CCND1, PBK, PRDX1, MT2A, TXNDC12, HSP90AA1, MT-CO2, PSRC1, H1-2, LDHA, TPI1, RAN, EIF4G2, ASPM, CEP55, MRPL51, TAGLN2

Column: can-22-0423_supplementary_table_s8_suppst8.xlsx-FCIBC02_clusters-Unnamed_28
Caption: Supplementary Table S8  Click here for additional data file
Genes (391): NUDT8, DAP3, MRPS30, YARS1, FEN1, CKS1B, H2AC6, NUF2, NFIX, TK1, SGO1, SAT2, CCT4, MMP7, H2BC21, PGP, PPP2CA, ANAPC15, SCNM1, BCL2L12, RPL39L, MED10, NAA38, SCAMP2, TAX1BP1, KRTAP2-3, HMMR, RPL41, SF3B2, MZT2B, RARRES1, SDCBP, NOSIP, CCT6A, PHLDA2, RPS28, TARS1, GPX4, H2BC12, TMBIM6, FEZ2, SRD5A3, ANLN, BLOC1S4, DNTTIP1, DDX5, ASF1B, CAV1, VPS72, FBXO32, TNFRSF12A, LY6E, EDF1, EIF2S1, SOX4, H2AZ1, ZFAND1, FARSA, S100A1, LAMP2, STMN1, CCNB2, CLDN4, GORASP2, SF3B4, RPA3, DHFR, C11orf58, PKP3, HMGN2, MT2A, PPP2R1A, TMEM126B, PCSK1N, MIF, DKC1, RHBDD2, MRPL47, NOP58, OST4, PRPF3, ANP32E, SLC2A4RG, AUP1, EIF3M, TPD52L2, CENPM, PRSS22, DKK1, SLC25A6, CENPW, METRN, PSMB7, NMU, RIPK2, POLR2G, EIF3D, MT-CO2, RNF114, PPP1R15A, HMGB2, EIF4G2, MRPL9, CLSPN, AURKB, GTPBP4, PCLAF, MT-ND1, CCT5, KRT19, ARL6IP4, NQO2, MZT2A, CBR3, SQSTM1, MRPS10, HMGB1, RSL1D1, GAPDH, TYMS, PPIE, NT5DC2, MT-ND4, UBE2T, S100A4, PPDPF, ISG20, PEF1, GATB, RNF181, DRAP1, UTP14A, ZNF593, STIP1, HSPA9, BRIX1, ASRGL1, SLU7, EIF4A1, PFN2, AKAP8L, FXR1, HNRNPA1, LSM3, PBX1, FH, NIFK, TIMM44, BCL7C, RBM22, TRMT1, GABRP, AIMP2, SSBP1, BIRC5, UBC, TMA7, H2AC20, EMP1, GLRX3, NTRK2, DYNC2I2, VBP1, MT-ATP6, ASNS, TIPRL, EIF3I, MRPL22, PTMS, SURF2, PARP1, PSMD8, IFRD1, BEX2, ASPM, TUBB, CTSC, CDT1, VPS28, E2F1, PPCS, RRM2, FXYD3, SCAND1, COX17, PSMC4, GGCT, COTL1, RBM42, NUSAP1, TOP2A, UBE2S, H1-1, RPS29, UBB, MED8, GRPEL1, ALDH1A3, SPCS2, CCT3, NOL7, UBE2C, CCDC85B, CDK1, CAPN2, CENPA, CBX1, GADD45GIP1, ZFAND2A, FADS2, CKS2, RP9, YIF1A, CCT2, HINT1, GPATCH4, MFGE8, MIX23, LGALS3, CCNA2, TMEM160, RTN4, SKP1, MYBL2, CARHSP1, PUF60, DNAJA1, CDC20, CDKN3, RND3, EIF3G, EFNA1, MT-ND6, WDR74, CEP55, RRP9, HMGN3, C8orf33, TMEM54, SERF2, HSPA8, PRC1, S100A6, PRDX2, THOC6, NSUN5, DDIT3, SRA1, EIF4E, AKIRIN2, PRELP, DPM1, TTYH1, PHF19, ANXA3, NUCKS1, GSTP1, PEA15, PFDN4, EIF4A2, DAPK3, ZDHHC12, CARS1, RNASEH2A, COPZ1, PEBP1, MT-ND3, CENPN, TMSB10, TYMP, MT-CO3, CENPF, BRMS1, NPC2, MT-ND5, FAM50A, TUBA1B, MT-ND2, CCDC86, COX19, ZWINT, SNW1, RANBP1, H2AZ2, GET3, RGS10, CD44, URM1, TMEM11, KRT14, OCIAD2, LSM4, SMIM7, TSC22D1, CRIP1, KRT6B, CRABP2, ZFP36L1, AATF, CCT7, UTP11, PAFAH1B3, STRAP, KRT23, HM13, CDCA3, RTCB, PTTG1, KRT7, NDC80, ATF4, KHDRBS3, LMNA, PQBP1, RPL7L1, NUDT1, HBS1L, CAP1, PKMYT1, GPN1, LGALS1, IDH2, H4C3, MAP2K3, STX10, APOE, SMC4, CNN3, PXMP2, TPGS2, AZGP1, TMSB15B, POLR1F, GGH, TPX2, EIF6, H1-0, RBM8A, GAMT, S100A11, HMOX2, H3-3A, ATAD2, SNRPC, NUDC, DEK, TSSC4, NME4, EXOSC5, OSER1, EIF3E, TTC3, PFDN2, SAPCD2, ANXA1, PBDC1, ARPC1B, SMC2, PRPF19, PTMA, MRPL21, DTYMK, CTXN1, MT-CYB, SLC3A2, MT-CO1, DUT, NUPR1, BEX3, TECR, BUD31, LSM5, SBDS, PLIN2, EIF1, EIF5, DBI, MT1X, WDR83OS, CEBPB, ZFR, SF3B6, CCDC34, DCAF13, IMPA2, SORBS2, DDX27, MKI67, SIVA1, BBLN, MRPL49

Column: can-22-0423_supplementary_table_s8_suppst8.xlsx-FCIBC02_clusters-Unnamed_35
Caption: Supplementary Table S8  Click here for additional data file
Genes (219): RPS27A, RPS3A, RPL18A, FTL, NME4, S100A4, RPL28, XRCC5, BZW2, RPL13, APP, RPS19, UBA52, FASTKD2, HINT1, NDUFS2, ATP5PF, RPS12, METRN, PRKDC, GSTP1, PFN1, RPS13, SELENOM, RPL18, PFDN5, RPS29, TMEM161A, HSP90B1, RPL38, SH3BGRL3, BSG, XRCC6, SNRPF, POLR1D, RPLP2, RPS20, NOL8, RPS27, DDB1, RPS18, ATP1A1, FTH1, TIMM8B, UQCRH, RPS15A, SF3B2, S100A6, RPL11, YBX1, SON, RPL32, SMC3, SNRPG, MYC, LMNA, ANXA2, SSB, UBE2S, GADD45GIP1, HSBP1, C1GALT1C1, LAMTOR2, PSMD3, RPLP1, RPS24, UQCR10, RPL13A, MT-CO1, RPL23, FARSA, SLTM, MT-ND4, MCM7, HNRNPM, TPR, RPL37, MT-ND5, HSP90AA1, MCOLN3, RPL35A, COXFA4, RPL27, RPS2, MIF, MRPL14, POMP, RPS11, HNRNPA2B1, DDX5, PHGDH, PHF14, RDH11, RPL27A, CCT7, HSP90AB1, GAPDH, ATP5ME, RPS3, HSPA5, PPDPF, RPS28, CISD3, TPT1, CSTB, CCT3, ATP5F1E, MT-ND1, C19orf53, NUCLEOLIN, MT-CO2, SERF2, RPL15, RPLP0, RPL35, ATP5MG, HSPD1, NACA, CHCHD2, MT-CYB, TMA7, CALR, RPS7, EIF5B, HSPA8, HACD3, HOMER3, RPL23A, RPS14, RPL34, EIF4EBP1, DYNLL1, RPL24, G3BP1, NASP, RPL21, RPL8, LGALS3BP, RPL6, RPL41, OST4, SERPINH1, PRRC2C, TRMT10C, RPL29, PPIA, COX17, AKAP9, MT-ND2, GTF3A, RPL14, BBLN, SNRPD2, OAZ1, RPL39, PDCD5, APRT, MT-ND6, RACK1, TMSB4X, TMEM179B, CCT4, MT-CO3, S100A1, TMSB10, H4C3, UBE2M, RPS10, RPL12, RPL9, RPL37A, RPL10, RPL7, RPS26, DYNC1I2, YBX3, RPS5, CTPS1, RPL10A, ELOB, FH, GPX4, MZT2B, CD44, PSAP, HNRNPF, RPS15, RPL30, RPS8, LTF, RPL36, RPS6, SUMO2, PPP1R14B, HSPA2, RPL19, RPL26, PGK1, RPL31, RPSA, CIAO2B, GUK1, RPS16, LOXL1, RPL22, PKN1, DUSP23, MT-ATP6, ATP5MK, RPS9, PDIA6, HSPE1, HEBP2, THRAP3, APEX1, S100A11, RPS23, MT-ND3, DHX9

Column: can-22-0423_supplementary_table_s8_suppst8.xlsx-FCIBC02PR_clusters-CLUSTER_0
Caption: Supplementary Table S8  Click here for additional data file
Genes (72): ANXA1, SIVA1, CDKN3, C1orf35, SAA1, TK1, UBE2T, FAM111B, SLBP, BRCA1, PCLAF, MCM3, E2F1, PKMYT1, HELLS, HSPA2, STMN1, RRM2, MCM10, RPA3, H2AZ1, MSH2, DNMT1, POLD3, CARHSP1, PTTG1, ATAD2, ASF1B, ZWINT, EMP2, RMI2, DNAJC9, NASP, RFC4, CLSPN, SMC2, KLF2, RRM1, PARP1, PCNA, MCM7, HAT1, FEN1, TUBB, KRT81, TYMS, MCM4, TUBG1, H4C3, CCNB1, CHAF1A, MCM5, SFN, ARL6IP1, RFC2, DTL, UBE2S, PHGDH, RNASEH2A, BRCA2, MCM6, SOX4, CDC6, CDT1, DUT, DSCC1, PTMS, GINS2, MGP, PRKDC, GMNN, GGCT

Column: can-22-0423_supplementary_table_s8_suppst8.xlsx-FCIBC02PR_clusters-CLUSTER_1
Caption: Supplementary Table S8  Click here for additional data file
Genes (125): RPL39L, TUBB4B, DTYMK, CKS2, PPIH, CENPM, AURKA, PGP, CALD1, ANXA1, CKS1B, ATAD2, NUSAP1, NUCKS1, CDK1, BTG1, PTMA, H2AZ1, ARL6IP1, BIRC5, ASPM, RAD21, CENPA, CEBPD, KIF5B, NUDT1, ANLN, TUBA1B, TPX2, CCN2, PLK1, RRM2, STMN1, UBE2S, KLF2, KRT81, MAL2, FMO2, MT2A, MGP, CCNB1, SMC4, DEPDC1, GGCT, UBE2C, FOS, PRC1, CD14, CCNB2, H4C3, LSM4, ANP32E, ANAPC11, UBE2T, KIF20B, CCDC85B, UBC, BCL2L12, MTHFD2, ATF3, JPT1, MYBL2, CLSPN, TK1, HMMR, H2AZ2, CDC20, DUT, CDKN2D, LSM5, CCDC34, TMPO, SIVA1, KRT16, HSPA5, TYMS, HDGF, DLGAP5, ID1, KPNA2, HMGB2, RGS5, SMC2, CENPE, RNASEH2A, RARRES1, TMEM160, SNRPG, MKI67, PKMYT1, CKB, COX17, DEFB1, PTTG1, TCOF1, PCLAF, DEK, ECT2, KRT19, HMGB1, ASF1B, HMGN2, STAU2, IGFBP3, PHF19, HNRNPAB, DDX39A, CDKN3, CEP55, MAD2L1, TOMM40, TOP2A, KIF23, CENPW, CENPF, TUBA1C, RPA3, NDC80, RRM1, NUF2, ZWINT, RAD23A, LSM3, UQCC3, CCNA2

Column: can-22-0423_supplementary_table_s8_suppst8.xlsx-FCIBC02PR_clusters-CLUSTER_2
Caption: Supplementary Table S8  Click here for additional data file
Genes (333): ARPC5, NUDT5, ACTL6A, HNRNPK, TMCO1, CDC42, LAPTM4A, YWHAG, PRKDC, PDIA6, EIF3I, PSMD13, RPL12, CFL1, HLA-A, ALDOA, CCT8, HSP90B1, HSPA9, HNRNPH3, SRSF7, BZW2, BST2, ZNF706, SSB, RAD21, IFITM3, HES4, EIF3A, THRAP3, NME1, DDX24, DHPS, LDHB, HMGN3, DSP, APOE, USP14, SF3B1, MRPL15, EIF4A3, DDOST, BCLAF1, DCAF13, XRCC5, KDELR1, ACADVL, HSPD1, SSBP1, PSMC3, CCDC85B, HNRNPD, MYL12A, NIT2, HSP90AA1, RAN, RPL41, TMEM238, TECR, TOP1, SERF2, PGK1, PUF60, HAT1, ECHS1, CD81, UBXN4, TACSTD2, EZR, HSPA1A, CALM2, BZW1, HNRNPA3, LDHA, RBM8A, RSL1D1, KRT19, CD63, DKC1, N4BP2L2, S100A11, PSMB3, C19orf53, TAX1BP1, NDUFS2, MAGOH, CCT7, BBLN, CCN2, EIF4A1, MRPL3, JUNB, UCHL1, MGMT, ANP32A, PSMB1, CCT6A, SLC3A2, EIF3D, CD59, PRPF40A, SRI, EIF6, CCT4, MT-CO2, RPS23, EPRS1, NAPRT, PRDX2, TPR, DNAJA1, H4C3, ECH1, PSMA3, GTPBP4, NOP58, SUPT16H, CCT3, GNL3, DNAJC7, PNN, FDPS, RNH1, CALD1, VAPA, NPM1, EIF5A, IER3, TXN, HSPA8, AP2M1, ITM2B, MTX1, RPL7, PUM3, TPM3, IER2, MCM7, ANP32E, PSMD4, DDX5, MGST1, COPB1, RUVBL1, YWHAE, PSMD8, TMEM59, MDH1, PRMT1, NQO1, ESD, NUDC, PRDX4, PSMA5, ATP1B1, SRRM1, ATF3, SRSF5, HNRNPM, SNRPA1, ATP5F1B, PDIA3, PKM, LGALS3BP, PPP1R14B, YWHAB, NAP1L1, CD9, SFPQ, EIF4EBP1, PSMA4, HSP90AB1, CRABP2, PSME1, TXNDC9, NDUFV1, MAL2, TUFM, MYL6, DNAJC8, SPCS2, PRRC2C, FTL, COPB2, ANXA1, SYNE2, UBE2S, AHSA1, CACYBP, DYNC1I2, DDX39A, FBXO32, RTN3, EPCAM, PSMC5, GTF3A, TALDO1, KRT7, PCMT1, GSTM3, PSMB5, MMP7, HNRNPR, UBC, RPS28, TUBA1A, PSMC1, PSMB6, ILF2, RARRES1, GSPT1, PPIA, SFN, MRPL47, TMEM50A, COPE, GOLGB1, DUSP1, AZGP1, RAB14, MT-ND6, TKT, PPDPF, HADHA, FXR1, PSMC4, PSME2, RAB2A, HNRNPU, HMGB1, GSTO1, RPL28, PPM1G, TUBB4B, ATP1B3, FTH1, CALR, PDCD10, IK, PSMD12, JUN, B2M, PRDX1, HSPH1, EIF4G1, DAD1, TMBIM6, GMPS, HNRNPA2B1, HSPA5, CCT5, KRT10, MFAP1, ARF4, NUCLEOLIN, TMSB10, FMO2, PTGES3, CALM1, ST13, DYNC1H1, PLK2, MDH2, NAP1L4, SRSF3, PSMA1, GDI2, PCNA, YWHAQ, HSPA2, HNRNPF, RPL29, PA2G4, NME4, C1QBP, PSMD7, EMC2, MRPL13, PSMC6, HLA-C, NASP, CLDN7, PHB1, ATP5F1C, EBNA1BP2, PPA1, ACTG1, SMC3, SKP1, HLTF, VPS28, PSMD11, SERBP1, RPLP1, CLTA, TSC22D1, ANXA2, SNRPD3, PSMB7, MYL12B, SMARCC1, PDHA1, MGP, EIF4A2, LARS1, IMPDH2, STMN1, HDAC1, MYBL2, PRDX6, FOS, ARPC3, PAICS, SQSTM1, PHGDH, ISG15, MGST3, ANXA5, UBB, CDC123, VCP, HADHB, PSMB2, PSMD2, PPIB, RNASEH2A, RPS12, XRCC6, LTF, ENO1, MORF4L2, ABCE1, CCT2

Column: can-22-0423_supplementary_table_s8_suppst8.xlsx-FCIBC02PR_clusters-CLUSTER_3
Caption: Supplementary Table S8  Click here for additional data file
Genes (122): TRIR, LDHA, POMP, CCNB1, UBB, PRMT1, PHB1, SMS, RUVBL2, MGP, CDT1, HELLS, HMGB2, PSMB3, NPM1, MCM4, ARF1, RSL1D1, PRDX4, TOMM40, MRPL47, RUVBL1, JUNB, IGFBP3, LGALS1, PRDX1, ODC1, OASL, ENO1, LSM5, PSMB2, BIRC5, PFDN2, CKS2, CDKN3, HSPE1, CENPF, CACYBP, SKP1, RPS26, PSMA4, COX17, HMGB3, FABP5, HNRNPM, NUCLEOLIN, MRPL51, DNAJA1, NUDC, PSMA5, HNRNPA2B1, SSB, DYNLL1, ATAD2, UBE2S, NMU, E2F1, KLF2, H4C3, PSMB1, HNRNPH3, MT2A, PLAAT4, DEPP1, HSP90B1, PSMB6, HDGF, MAGOH, PSMD8, PPA1, EIF4EBP1, ELOC, CENPW, NUF2, SSBP1, HSP90AB1, PTMS, NUCKS1, SLIRP, ID1, MCM5, PTMA, CRABP2, HNRNPR, HNRNPK, ANP32E, CCNB2, H1-0, CARHSP1, HMGN2, SET, CCT5, HSPD1, ISOC2, NME1, CNIH4, HSP90AA1, HMGB1, FTH1, STMN1, EPCAM, DSP, DCAF13, PSMA3, HES4, UBE2C, EBNA1BP2, APOE, HSPB1, MRPL3, PTTG1, TUBA1B, KRT81, CDC20, JUND, ILF2, ZFP36L1, PSMA7, PPIH, CCT6A, CYCS, DDX39A

Column: can-22-0423_supplementary_table_s8_suppst8.xlsx-FCIBC02PR_clusters-CLUSTER_4
Caption: Supplementary Table S8  Click here for additional data file
Genes (155): NUCKS1, ASPM, CCNF, NCAPD2, CLIC1, PHF19, CALM2, BUB1B, CKAP2, CRABP2, MRPL51, NDC80, CKS2, GTF3C5, ANP32B, RAD21, PCLAF, KIF20B, TAGLN2, KIF14, PRR11, KHDRBS1, BUB3, NEK2, DEPDC1, CNIH4, HNRNPA3, CEBPD, CDCA2, SFN, FTH1, CENPF, CCDC34, SACK1D, KNSTRN, HP1BP3, MAD2L1, DBF4, PRC1, AURKB, ARL6IP1, CDC20, UBALD2, IGFBP3, CCNB2, BUB1, KPNA2, LMNB1, CDCA3, HMGB1, TUBA1B, ECT2, PLK1, PPIH, MXD3, HSPA2, SAPCD2, F12, JPT1, PTTG1, KIF5B, TUBB, MKI67, KIF11, KIFC1, UBE2C, SKA2, CBR3, PIF1, NUSAP1, SGO2, PBK, MARCKS, CDKN2D, FBXO32, KIF2C, TYMS, PTMA, HNRNPDL, CKS1B, H2AZ1, KIF20A, PSRC1, TTK, EMC9, SGO1, HNRNPA2B1, CKAP2L, CITED2, DCAF7, CENPE, UBE2S, CDK1, HMG20B, VPS28, DUT, SAP30, HMMR, BIRC5, RAN, CDC42EP1, ANLN, INCENP, SMC4, TOP2A, DTYMK, RBM8A, FTL, AARD, CDC25B, UBE2T, CKAP5, KNL1, KRT16, CCNA2, BCL2L12, KIF22, SMC2, GTSE1, LMNA, MT2A, KLF2, GPSM2, CEP55, NUDT1, NCAPG, CDCA8, CDKN3, TM4SF1, HMGB2, CCNB1, KIF23, AURKA, DDX39A, TMPO, STMN1, RNASEH2A, DLGAP5, DSP, TPX2, HSPA1A, ANP32E, CENPW, BTG1, HMGN2, SPC25, TUBA1C, HSP90AA1, TUBB4B, DTX2, CLDN3, NUF2, CALML5, APOE, CENPA

Column: can-22-0423_supplementary_table_s8_suppst8.xlsx-FCIBC02PR_clusters-CLUSTER_5
Caption: Supplementary Table S8  Click here for additional data file
Genes (185): SLC26A2, NDUFB11, WDR83OS, PKN1, NAA38, FGFR1, MT-ND4L, RGCC, ADIRF, MESP1, NENF, SAT1, ANXA1, CKB, GSTP1, MAL2, ZNRD2, SRM, GAS1, TM7SF2, HSPB1, ARL2, RGS10, PSMB6, SGK1, GNG11, CD74, OAZ1, EIF4A1, ELP5, CD59, SLC25A3, TKT, CXCL2, TMBIM6, ANKRD1, APOC1, SNRPB, B2M, PLAAT4, CD63, ATF3, ATP5F1B, IL32, NDUFB7, YWHAE, KRT5, DDRGK1, PTP4A2, TECR, MSX1, RPS8, EIF1AX, TMEM179B, RPL6, TUFM, PLP2, ELF5, SF3B6, RHOC, CALM2, SMIM7, ARPC3, NDUFS2, IGFBP5, MT-CO2, SLC3A2, UBE2C, SMS, GADD45GIP1, PRDX4, MDH1, RAN, CAST, FTL, KRT23, TM4SF18, TPM2, TXNDC17, CD99, SLPI, CCND1, PFN1, KLK11, FOS, MT1G, UBB, MT-ND3, SFRP1, NDUFA12, FOXC1, EPCAM, RTF2, RPL9, HSPB3, PRDX5, CAV1, PCSK1N, FKBP2, RARRES1, ID2, MT-CYB, C12orf57, CLDN7, TRAPPC1, SOX2, CHPT1, CRABP2, RGS5, DSTN, CCT7, UBXN1, MT-CO1, RNF181, SAA1, KRT18, N4BP2L2, HOOK2, MAP1B, TAGLN2, ACADVL, SELENOM, CCL28, KRT16, RNASEH2A, TMSB4X, APOE, AIP, PEG10, BSG, SLC25A6, CAV2, IER3, COX8A, ECH1, NDUFC2, CYP1B1, OLFM2, NDUFV1, C1QBP, MT-CO3, EIF6, ETFB, CORO1B, RNASEH2C, TMEM205, LTF, MT-ATP6, MYEOV, YWHAQ, MARCKS, AKR1A1, KHDRBS3, DEFB1, PLTP, CENPF, AMD1, ATP5ME, TSTD1, FBXO2, PRDX2, FIBP, S100A1, FAU, CFL1, MGP, DDX39A, YWHAB, BTG1, S100A11, VAMP8, CITED4, PEBP1, PA2G4, ARHGDIB, RBP7, PHGDH, KRT81, BANF1, ACSL3, RPL26, ERP27, VIM, DHCR7, CRYAB

Column: can-22-0423_supplementary_table_s8_suppst8.xlsx-FCIBC02PR_clusters-CLUSTER_6
Caption: Supplementary Table S8  Click here for additional data file
Genes (640): GFUS, S100A4, COMT, ATP5MJ, SNRPD1, CFL1, PRDX6, MGMT, AIMP2, PFKP, HADHB, ATP5F1B, LAMTOR2, NBEAL1, PSMB7, NELFE, COX7C, ARPC3, RBM42, MRPS18C, TRMT112, MACROD1, GLRX3, S100A2, TRIM28, PNN, UQCR10, MRPS34, RPS8, PSMB3, SRPK1, CCT7, TXNDC9, ATP5F1D, NAA38, MRPS12, LSM3, RPL12, MRPS28, BZW2, BLVRB, POLR2K, SAP18, TSPO, PTGES3, PSMC3, MTX1, SOX11, VPS28, HSPA1A, BUD31, B2M, ERP29, ATP5MG, CDC123, NUPR1, RPL38, SNRPF, LRRC75A, ATP5PF, NME1, H3-3B, HSP90AA1, GADD45GIP1, EXOSC4, DCAF13, ATP6V1F, NDUFV1, PSME2, RNASEH2A, FKBP3, BTF3L4, CHMP1B, BRI3, ATP5MK, ILF2, ATP6V0B, MT-CO2, GTF3A, POLR2L, MLF2, NDUFB3, TTC3, TACSTD2, ZNF593, SUB1, AIMP1, SF3B1, TNFRSF12A, PKM, HLTF, MGP, NDUFA8, CLIC1, UCHL1, ORMDL2, EIF4A3, SQSTM1, PDIA6, PGLS, NDUFS7, SRP14, MT-CO1, HES1, LGALS1, UBE2T, CCS, RPS12, POLR2H, GTF2H5, NDUFA11, PTGR1, PPA1, FAM162A, CRABP2, SRI, HNRNPH3, MYDGF, IER3, SLC39A4, RBP7, LCN2, COX4I1, NQO1, S100A6, PSMA3, UBE2M, NEDD8, COMMD4, MRPS7, SLC3A2, SRSF7, U2AF1, UBB, HLA-C, DCXR, FABP5, EPCAM, CLDN7, ANXA1, CXCL1, RTRAF, JUNB, RNH1, ATP5IF1, ENO1, COPS5, CHCHD1, EIF3E, CEBPB, H1-10, LSM7, IK, PUF60, NUCLEOLIN, KRT14, ZNF207, ARL2, RBX1, RAB2A, KDELR1, DNAJC8, CALD1, CCT5, AKR7A2, HYI, SNRPE, TRPS1, NDUFA2, LDHB, HSPA2, NOP10, MYL12B, AHSA1, ABRACL, CYC1, MRPL47, CDC20, TPM2, EDF1, NDUFB10, HSPA5, CUTA, PSMB1, PSMB4, MDH1, MRPL52, MT-ND2, NDUFB1, RTP4, SUMO1, SSB, CIRBP, MYL12A, TKT, RPL36AL, MAGOH, SRSF3, SPCS1, MIF, WASF2, HEBP2, EBP, PSMD13, SELENOM, UBE2V2, COX5B, NIT2, ATP6V0E1, CYCS, PFDN4, HLA-A, KLF2, NPM1, CSDE1, PQBP1, PPIA, AIP, SFN, HSD17B10, ADK, TMEM59, DAD1, PTTG1, GIPC1, EEF1E1, DUT, CTSC, SRP9, SRSF2, NDUFC2, PSMD2, MYC, S100A1, COX7B, SNRPA1, GSTO1, ACTL6A, ITPA, LTF, PPP1R14B, WDR83OS, CD81, MRPL28, SNRPB, MRPL4, CITED4, CITED2, HSPD1, PTPRS, MRPL13, UBC, RPLP0, COX8A, EIF6, MGST1, MT-ND5, PSMD8, CDKN2A, NDUFV2, ERH, SNU13, HNRNPK, RUVBL1, LARS1, PET100, RNF181, TRAPPC6A, PHGDH, CALML5, ECH1, JUN, SLPI, PRDX4, RUVBL2, PHB1, CTTN, S100A13, FIS1, UBL5, FXYD3, MGST2, COX6C, RARRES1, HAT1, TYMP, AKAP8L, PSMC4, HSPE1, TBCB, PSMB5, SF3B5, MDH2, PPIE, WDR74, KRT7, EEF1A1, DDT, RAB25, TUBB2A, NOP58, NANS, RPS26, PLAAT4, EIF4A2, HSP90AB1, DDX24, PIH1D1, UBXN4, ESD, CCT8, MRPL3, ID1, NDUFB11, SNRPD3, NUDT1, MRPL50, NASP, S100P, HIGD1A, BEX3, RPA3, SCP2, CD59, DCTN3, DEFB1, NUDT5, DYNLT1, RPS27L, MCTS1, VAPA, HNRNPR, ELOC, MT-ND4, NTHL1, POMP, NDUFB2, DDX27, LSR, NUDC, HNRNPA2B1, AP1S1, REX1BD, PHLDA2, ID3, ATP5MC2, PSMB6, NDUFAB1, CISD1, SLIRP, TSTD1, C11orf58, DHPS, PPP1CB, RABAC1, ATP5F1C, PPIB, DNAJA1, RANBP1, NDUFS6, NAPRT, TMED9, UFC1, TRIP6, PARK7, MMP7, EIF3D, IMP3, TIMMDC1, POLR2G, UBXN1, TUFM, LDHA, NDUFA13, SAA2, CALM2, COX6A1, ANXA2, MT-ND1, GABARAPL2, LAPTM4A, NDUFA12, TPM4, BUD23, SLC75A1, TCEA1, NAE1, MRTO4, CIB1, DUSP1, C12orf57, MRPL27, H2AJ, NDUFB4, MICOS13, PRDX2, FDPS, ATP5MC3, CHMP2A, OST4, MGST3, TIMM10, SPINT2, S100A10, MRPS21, PSMA1, JPT1, ALDOA, SNRPG, PCMT1, CD14, NDUFB6, NOSIP, TMEM50A, TECR, SMIM22, SRSF5, TUBB4B, UBA52, ATP6V1G1, CTU1, TBCA, COX7A2, PGK1, ETFB, MRPL33, PSME1, RHOA, CD9, OBP2B, NDUFB7, CCNB2, ABCE1, TMEM208, PABPC1, PHPT1, C1orf56, SUMO2, ENY2, RPLP1, PSMA7, EIF3K, NDUFS8, TALDO1, COX6B1, RAN, ZFP36L1, BST2, STMN1, PSMD7, SOX4, H3-3A, ITM2B, GET3, PRMT1, CALM1, FTL, EBNA1BP2, EIF5A, PRDX1, CD320, MICOS10, NDUFS5, PRDX5, DDOST, RSL24D1, GSTP1, TUBA4A, S100A11, RDH10, SNRPC, CUEDC2, SNRPB2, PFDN6, PEBP1, EMC2, ACADVL, ISG15, PPIH, MRPL54, PLPP2, PCLAF, RPS9, CHMP5, CTNNB1, IFITM3, OCIAD1, RPL35, INSR, SSBP1, TXN, VPS25, PFDN2, HNRNPF, GAPDH, TMCO1, SDHC, DDX46, MED8, VAMP8, H2AZ1, SEC61G, SKP1, PMF1, MPLKIP, SOD1, EIF4A1, CACYBP, RPS2, PSENEN, MYL6, SET, FTH1, APOE, PSMA4, HSPB1, PDHA1, MRPL22, ECI1, GSDMD, CD47, BRD4, DCTPP1, MAL2, NDUFA5, XRCC5, COPE, IER2, RPL27A, CKS1B, NME4, FMO2, SPCS2, ATP5MF, NDUFC1, MORF4L2, BANF1, LAMTOR5, SCAND1, ECHS1, SNRPA, FKBP2, CCNI, CRYAB, CCT3, PSMB2, CCT6A, MRPL36, NENF, ADRM1, CLTA, TSEN34, CKB, DPY30, FBXO2, C1orf35, SCO2, XRCC6, PSMC5, ARPC5, PSMA5, HMGB2, RBM8A, EIF3I, PSMC1, PSMD4, TPI1, HNRNPH1, MRPS23, HNRNPM, MRPS6, EIF4G2, MRPL15, SNRNP70, AZGP1, YWHAQ, CCNB1, FOS, MRPL51, NDUFS2, DBF4, HMGN1, ATP5MC1, PDCD6, KTN1, DDX39A, NDUFA1, CKS2, DBI, CENPW, TMBIM6, ENDOG, UMPS, CDC42SE1, TP53, SSR4, CD63, EPRS1, SF3B6, CBR3, TRAPPC2L, MAGOHB, DDX5, LGALS3BP, CYP1B1, NDUFB9, THRAP3, KRT19, UQCRB, EXOSC5, NDUFB5, PSMG2, FAU, H4C3, APRT, NDUFAF3, C1QBP, SLC52A2, ARF4, PTPRF, HSPA8, RCAN1, COXFA4, CLDN3, TUBA1A, YBX1, RTF2, LGALS3, HMGB1, ELF3, POLR1F, CDK6, EIF1, ATP5ME, CHCHD2, VDAC2, SAA1, ACTR6, VPS29, DYNLL1

Column: can-22-0423_supplementary_table_s8_suppst8.xlsx-FCIBC02PR_clusters-CLUSTER_7
Caption: Supplementary Table S8  Click here for additional data file
Genes (102): OASL, IFI44, PMAIP1, CMPK2, IFIH1, PPM1K, KLF4, SOD2, SH3KBP1, BST2, RARRES1, AQP3, MAL2, PTMS, PRRG4, CCL5, TYMP, SQOR, PDLIM4, IDO1, PSME2, ISG15, IFIT1, IFI6, KRT6B, TNFSF10, TERF1, B2M, CLDN4, POLD4, ITPRIPL2, FXYD3, MX1, LCN2, PSME1, PSMB9, IRF1, JUNB, DDX60, NT5DC2, SLPI, CP, SAR1A, IFNL1, OPTN, SPATS2L, SPAG9, ZC3HAV1, S100P, IFI35, COXFA4L3, LGALS3, S100A11, SYNM, PLAUR, H3-3A, IFITM3, TINAGL1, APOL6, NFIX, GRB10, HERC5, IER3, HERC6, RTP4, RAB4A, MAP4K4, KRT14, ELF3, ISG20, SDC4, HLA-B, HEBP2, HLA-A, KRT16, YBX1, PDLIM1, MGP, PDP1, IRF7, SAMD9, ASS1, IRF2BPL, CITED2, TTC3, IFIT3, CEBPB, RIGI, XBP1, PARP14, SPINT1, HLA-C, IFI27, NUPR1, IFIT2, CLDN1, LY6E, PLAAT4, RSAD2, FGF2, KRT5, WARS1

Column: can-22-0423_supplementary_table_s8_suppst8.xlsx-FCIBC02PR_clusters-CLUSTER_8
Caption: Supplementary Table S8  Click here for additional data file
Genes (175): ERP27, ZCCHC7, ELF5, TTC3, HMMR, YPEL3, IDH2, CTSB, TRIB3, H3-3A, ERP29, HM13, PTTG1, H3-3B, MT-ND1, EIF3H, MKI67, MZT2A, MT-CO3, STMN1, TMEM238, LTF, RGS5, PARP1, CFL1, UBC, RELB, SFRP1, PTMA, PPP1R14A, RNASEH2A, BIRC5, ARHGDIB, RPA3, HMGB1, PBX1, MT-ND4, MT-ATP6, TK1, CLIP4, ZNF205, VAPA, HNRNPR, CENPW, H2BC12, EFNA1, CCDC34, CAST, CCNB1IP1, H4C3, SNRPG, LY6E, TUBB, CDK1, SORBS2, MED10, TMSB10, EMP1, CIRSR, APRT, TOP2A, ZNF593, CHAC1, EIF2S2, DHCR24, S100P, LMNB1, CHD2, HNRNPA1, MYBL2, CHMP4C, NUPR1, RRM2, OSER1, H2AC6, ATF4, MGP, IGFBP3, AKAP8L, POLR1D, NDUFS5, SAT2, H2AZ2, ACTB, FTL, KLK11, SIVA1, GABRP, ARHGAP29, TMEM63A, MT-CO1, SAA1, DDIT3, SQLE, HSPA2, SQSTM1, ACTR10, UBE2S, ZNF581, CEBPG, KRT19, POLD4, FABP5, CDKN2B, SERF2, CDKN3, MFGE8, ZFAND2A, SLC3A2, ZFAND1, DDIT4, KLK10, GAL, NME4, HNRNPM, HNRNPAB, TMEM54, NUDT1, ZWINT, TUBA1B, RDH10, MT-CO2, PPP1R15A, IFRD1, NUSAP1, TAF1D, GGCT, WDR83OS, NUCLEOLIN, RNF187, CRABP2, MT-ND3, GUCY1A1, PSAT1, HSPA8, BEX2, BOLA3, NIBAN1, MAP1LC3B, LGALS1, S100A1, ARL4C, SNRPD1, FOS, TPT1, TMEM160, FAM20C, POLR2L, PCK2, CALM2, DBI, S100A2, PHGDH, PCLAF, TYMS, GSTP1, GADD45A, NUCKS1, AKR7A2, ASNS, CCND1, CDC20, S100A13, MT-CYB, TPX2, BLVRB, DNMT1, IL32, AURKA, SERTAD1, CENPF, DBF4, EIF1, NAP1L1, RARRES1

Column: can-22-0423_supplementary_table_s8_suppst8.xlsx-SUM149_clusters-CLUSTER_0
Caption: Supplementary Table S8  Click here for additional data file
Genes (107): BIRC5, FTH1, PRR11, EBP, HMGB1, EPCAM, MKI67, IER3, PHF19, CCNA2, H2AZ1, UBE2S, NCAPD2, KPNA2, CENPE, ARL6IP1, AURKA, HSP90AA1, CENPA, DEPDC1, PRC1, DLGAP5, CKS1B, RAD23A, JPT1, ANP32B, HMGN2, CLIC1, HNRNPA2B1, VDAC3, KIF5B, PIF1, SLC16A3, ANP32E, CCNB1, LBR, NUCKS1, TYMS, DNMT1, KRT18, SLC43A3, TUBA4A, CDKN2D, TUBA1B, UBE2T, PBK, TUBB, CENPF, MRPL51, CXCL1, CDCA3, PTTG1, UQCC3, AURKB, MT2A, TOP2A, DTYMK, FTL, HMMR, KNSTRN, PPP1CA, H3-3B, SMC2, ACTB, CTSC, CALM2, HNRNPD, NUF2, SAPCD2, CCT6A, TROAP, TUBA1C, PCLAF, PLK1, NUSAP1, HMGB3, ASPM, SMC4, FOSL1, PSMA4, CDKN3, SAC3D1, PSMD2, KIF2C, CDK1, SACK1D, CKAP2, RANBP1, CEP55, RPS4X, H2AX, STMN1, HMGB2, RAN, UBE2C, CKS2, CDC20, PRDX2, CDCA8, TPX2, PHLDA1, CCND1, ARHGAP11A, MYBL2, SRSF3, SGO1, TUBB4B
